Paper: PMC10848953
Source: Rummagene, which extracts columns of genes from supplementary tables. Genes are given as human symbols even where the study used another organism, and not in the table's order.

Column: sciadv.abo7792_sm.pdf-5-GENE
Genes (18): ARSJ, PROSER2, LMAN1, USP42, PIGL, GTF2I, RFPL2, DACH1, SLC25A13, REEP5, SLIT2, TSC1, PHF19, TMUB1, FAXC, LLGL1, PSG3, CACHD1
